Paper: PMC9893111
Source: Rummagene, which extracts columns of genes from supplementary tables. Genes are given as human symbols even where the study used another organism, and not in the table's order.

Column: DataSheet_1.xlsx-hsa-mir-1-3p-Unnamed_1
Caption: 3.2, which may represent a subset of genes essential for T2D and AD progression. **Supplementary File S1**  Click here for additional data file
Genes (78): ACO2, ATP1A1, ATP5F1E, ATP6V1B2, ATXN10, BRAP, CCNH, CDIP1, CEBPB, CISD1, CNN2, COG7, COPS3, CSK, CX3CL1, CYCS, DNMT3B, DYRK4, EIF2B3, ENO2, ETFDH, FAM20B, FOXC1, GJA1, GLIPR1, GLRB, GOT1, GSTM3, HSD17B4, ID1, IGF1, LAMTOR3, LMO4, LPGAT1, MAP1A, MEAF6, MED27, MOCS2, MPP1, MRPL40, MRPL48, NDUFAB1, NDUFV2, NIF3L1, OPN3, ORC3, OSTF1, PEBP1, PFDN5, PFKFB3, PLSCR4, POLR2C, PPCS, PTPN3, RAD51C, RHBDD3, RHBDF2, RPA3, RPH3A, RWDD2B, SF3B5, SH3GLB1, SLC25A4, SLC2A1, SLC35B1, SNCA, SNX10, SNX11, SOX9, SUCLA2, SYNC, TCIRG1, TGFBR3, THYN1, TUBA4A, UBE2L3, UBE2V2, UBL3

Column: DataSheet_1.xlsx-hsa-mir-16-5p-Unnamed_1
Caption: 3.2, which may represent a subset of genes essential for T2D and AD progression. **Supplementary File S1**  Click here for additional data file
Genes (71): ACTR3B, AFG3L2, AMOTL2, APOO, ATP6V0B, ATP6V1B2, ATXN10, BAZ1A, BCAS2, BRAP, CCNH, CEBPB, CERS4, CNN2, CYCS, DNMT3B, ENO2, FOXC1, GJA1, GLIPR1, GLRB, HSD17B4, ID1, IGF1, INA, IRF2BP1, LAMTOR3, LMO4, LPGAT1, MACF1, MADD, MAP1A, MDH1, MDH2, MED27, MLPH, MPP2, MRPL40, MYCN, OPN3, ORC3, OSTF1, PFKFB3, PLSCR4, PTPN3, RAD51C, RBM25, RHBDD3, RHBDF2, RPA3, RRAGA, SF3B5, SFPQ, SH3GLB1, SLC25A4, SLIT2, SNCA, SNX11, SOCS3, SOX4, SOX9, SUCLA2, SYNC, TCIRG1, TGFBR3, TNFAIP2, UBE2V2, UBL3, USP39, UTP18, ZFP36

Column: DataSheet_1.xlsx-hsa-mir-124-3p-Unnamed_1
Caption: 3.2, which may represent a subset of genes essential for T2D and AD progression. **Supplementary File S1**  Click here for additional data file
Genes (70): AARS1, ACO2, AFG3L2, AMOTL2, AMPD2, AMPH, APOO, ATP1A1, ATP6V0B, ATP6V1B2, ATXN10, BAZ1A, CCNH, CD3D, CDIP1, CEBPB, CNN2, CSK, CX3CL1, CYCS, DNMT3B, ENO2, FAM20B, GJA1, GLIPR1, GOT1, GSTM3, HLF, HSD17B4, ID1, INA, ITGA10, LAMTOR3, MACF1, MADD, MEAF6, MKKS, MRPL48, MYCN, NDUFAB1, NDUFV2, NIF3L1, NPTX2, OPN3, ORC3, PEBP1, PFKFB3, PLSCR4, PPCS, PTPN3, RHBDF2, RPA3, SF3B5, SLC2A1, SLC35B1, SNX10, SNX11, SOCS3, SOX4, SOX9, SYNC, TGFBR3, TUBA4A, UBE2D4, UBE2V2, UBL3, UMPS, UTP18, XRCC6, ZC2HC1C

Column: DataSheet_1.xlsx-hsa-mir-34a-5p-Unnamed_1
Caption: 3.2, which may represent a subset of genes essential for T2D and AD progression. **Supplementary File S1**  Click here for additional data file
Genes (51): AFG3L2, AMOTL2, APOO, ATP1A1, ATP6V1B2, BSN, CD200, CD3D, CDIP1, CEBPB, COPS3, CYCS, DNMT3B, ENO2, ETFDH, FAM20B, GJA1, GOT1, ID1, IGF1, INA, IRF2BP1, LPGAT1, MACF1, MAP1A, MAPT, MDH1, MDH2, MLPH, MOCS2, MPP2, MYCN, OPN3, PLSCR4, PPCS, RAD51C, RHBDF2, RPA3, RRAGA, RWDD2B, SLC2A1, SNCA, SNX10, SOX4, SYNC, TCIRG1, TNFAIP2, TUBA4A, UBE2L3, UBL3, ZFP36

Column: DataSheet_1.xlsx-hsa-let-7b-5p-Unnamed_1
Caption: 3.2, which may represent a subset of genes essential for T2D and AD progression. **Supplementary File S1**  Click here for additional data file
Genes (47): AMPH, ATP1A1, ATP6V1B2, BAZ1A, CDIP1, CNN2, CRMP1, CYCS, EIF2B3, ENO2, ENTREP1, ETFDH, FOXC1, GLRB, GOT1, ID1, INA, IRF2BP1, LPGAT1, MACF1, MAP1A, MAPT, MEAF6, MYCN, OSTF1, PFKFB3, PLSCR4, POLR2C, PTPN3, RBM25, RHBDF2, RRAGA, SF3B5, SH3GLB1, SLC25A4, SLC2A1, SNCA, SNX10, SOCS3, SOX4, SOX9, SYNC, TGFBR3, THYN1, TNFAIP2, UBL3, ZFP36

Column: DataSheet_1.xlsx-hsa-mir-155-5p-Unnamed_1
Caption: 3.2, which may represent a subset of genes essential for T2D and AD progression. **Supplementary File S1**  Click here for additional data file
Genes (46): AFG3L2, AMPD2, APOO, ATXN10, CCNH, CEBPB, CNN2, COPS3, ENO2, ENTREP1, FOXC1, GJA1, GLIPR1, GLRB, HSD17B4, ID1, IGF1, INA, LMO4, LPGAT1, MAP1A, MOCS2, MPP2, NDUFV2, OSTF1, PEBP1, PLSCR4, POLR2C, RHBDF2, RRAGA, SLC2A1, SLIT2, SNCA, SNX10, SOCS3, SOX4, SOX9, SYNC, TCIRG1, TNFAIP2, UBE2V2, UBL3, USP39, VCAM1, ZC2HC1C, ZFP36

Column: DataSheet_1.xlsx-hsa-mir-107-Unnamed_1
Caption: 3.2, which may represent a subset of genes essential for T2D and AD progression. **Supplementary File S1**  Click here for additional data file
Genes (44): ACTR3B, AMOTL2, ATP6V0B, CCT7, DNMT3B, ENO2, FOXC1, GJA1, GLIPR1, HLF, ID1, LAMTOR3, LMO4, MADD, MDH1, MDH2, MKKS, MLPH, MPP2, MRPL48, MYCN, NDUFV2, NPTX2, ORC3, PARP2, PFKFB3, PLSCR4, RAD51C, RHBDD3, RRAGA, SFPQ, SH2D3C, SH3GLB1, SLIT2, SNCA, SOCS3, TCIRG1, TGFBR3, TNFRSF1B, UBE2D4, UBL3, UTP18, VCAM1, ZFP36

Column: DataSheet_1.xlsx-hsa-mir-103a-3p-Unnamed_1
Caption: 3.2, which may represent a subset of genes essential for T2D and AD progression. **Supplementary File S1**  Click here for additional data file
Genes (44): ACTR3B, AMOTL2, ATP6V0B, ATXN10, BCAS2, CCT7, CYCS, ENO2, FOXC1, HLF, ID1, LAMTOR3, LMO4, MADD, MDH1, MDH2, MKKS, MLPH, MRPL48, MYCN, NPTX2, OPN3, PARP2, PFKFB3, PLSCR4, POLR2C, PTPN3, RAD51C, RHBDD3, RRAGA, SFPQ, SH2D3C, SH3GLB1, SLIT2, SNCA, TCIRG1, TGFBR3, TNFRSF1B, UBE2D4, UBL3, UQCRC2, UTP18, XRCC6, ZFP36

Column: DataSheet_1.xlsx-146DEGs-Unnamed_1
Caption: 3.2, which may represent a subset of genes essential for T2D and AD progression. **Supplementary File S1**  Click here for additional data file
Genes (145): AARS1, ACADS, ACO2, ACTR3B, AFG3L2, AMOTL2, AMPD2, AMPH, APOD, APOO, ATP1A1, ATP5F1B, ATP5F1E, ATP5IF1, ATP6V0B, ATP6V1B2, ATXN10, BAZ1A, BCAS2, BRAP, BSN, CALCA, CCNH, CCT7, CD200, CD3D, CDIP1, CDK5R2, CEBPB, CERS4, CISD1, CNN2, COG7, COPS3, COX5B, CRMP1, CSK, CX3CL1, CYCS, DNMT3B, DYRK4, EIF2B3, ENO2, ENTREP1, ETFDH, FAM20B, FOXC1, GJA1, GLIPR1, GLRB, GOT1, GSTM3, HLF, HSD17B4, ID1, IGF1, INA, IRF2BP1, ITGA10, KARS1, LAMTOR3, LMO4, LPAR4, LPGAT1, MACF1, MADD, MAP1A, MAPT, MDH1, MDH2, MEAF6, MED27, MKKS, MLPH, MOCS2, MPP1, MPP2, MRPL40, MRPL46, MRPL48, MYCN, NDUFAB1, NDUFV2, NIF3L1, NPTX2, NSG1, OPN3, ORC3, OSTF1, PARP2, PEBP1, PFDN5, PFKFB3, PLSCR4, PNMA8A, POLR2C, PPCS, PTAFR, PTPN3, RAD51C, RBM25, RHBDD3, RHBDF2, RPA3, RPH3A, RRAGA, RRAGB, RWDD2B, SCN3B, SF3B5, SFPQ, SH2D3C, SH3GLB1, SLC25A4, SLC2A1, SLC35B1, SLIT2, SNCA, SNX10, SNX11, SOCS3, SOX4, SOX9, SUCLA2, SYNC, TAGLN3, TCIRG1, TGFBR3, THYN1, TNFAIP2, TNFRSF1B, TUBA4A, UBE2D4, UBE2L3, UBE2V2, UBL3, UMPS, UQCRC2, USP39, UTP18, VCAM1, XRCC6, ZC2HC1C, ZFP36, ZMAT4

Column: DataSheet_2.xlsx-ML_Ranked_Genes-Top_Genes_Ranked_by_ML
Caption: genes ranked 200-400, 400-600, 600-800, or the lowest ranked 500 genes (results provided in **Supplementary File S2**)  Click here for additional data file
Genes (48): ABCB6, ABCC8, AKR7A2, ALDOB, ARG2, ARHGEF40, ASB1, C14orf132, C6orf136, CECR2, CLTRN, CTSV, CWC27, DGKE, DKK3, ELFN1, ELP6, ENDOD1, FAIM2, FOXA2, GOT1, GPD1, HADH, HSPA5, IMMP1L, KCNAB2, MAN2A1, MAPRE3, MBTD1, NCKAP5, NEXMIF, NGRN, OSTF1, PDCD5, POF1B, PPDPF, PRF1, RIMKLA, SLC26A4, SLC2A1, SLC39A8, SPHK2, TMCC3, TNIK, TP53INP1, USP3, VAMP2, WIPF1

Column: DataSheet_2.xlsx-ML_Ranked_Genes-Unnamed_1
Caption: genes ranked 200-400, 400-600, 600-800, or the lowest ranked 500 genes (results provided in **Supplementary File S2**)  Click here for additional data file
Genes (49): ALDOB, ARG2, ARHGEF28, ARHGEF40, ARL3, ATP11C, CALML4, CD200, CYP39A1, ELFN1, ELP6, ENDOD1, FAIM2, FAM161B, FFAR4, FRMD4A, GPR143, GRSF1, HHATL, HS6ST2, HSPA5, IRF8, IRS1, KCNAB2, KHNYN, MAPRE3, MS4A7, NDUFV2, NGRN, OSTF1, PBDC1, PPIP5K1, PPP1R1A, PPP1R3B, PRDX5, PRKAR2A, RELL1, RIMKLA, RNF38, SEMA5A, SH3BP2, SLC26A4, SLC4A8, SNW1, THBS1, TMEM37, TRNP1, WIPF1, YBX3
